Paper: PMC8442909
Gene lists read by software from the paper's tables and supplementary files (Rummagene). Names were converted to human gene symbols, whatever the organism studied; row order is not kept.

Column: fgene-12-695245.nxml--Gene
Caption: genes with the higher scores based on the three topological properties (Figure 4A and **Table 1**)  The top 10 hub genes in PPI network were identified as candidate genes related to ovarian cancer according to topological properties (degree centrality, betweenness centrality, and closeness centrality)TP53STAT1ICAM1CCL2PTGS2SPP1IL1BCXCR4TLR3EGR1
Genes (10): TP53, IRF7, OASL, RSAD2, OAS2, STAT1, OAS3, OAS1, MX1, IFIT3

Column: fgene-12-695245.nxml--Gene_1
Genes (10): SPP1, TP53, NME1-NME2, CMPK2, ICAM1, ITGB2, IL1B, STAT1, CYP1A1, TIMP2

Column: fgene-12-695245.nxml--Gene_2
Genes (10): SPP1, TLR3, TP53, CXCR4, EGR1, STAT1, IL1B, ICAM1, CCL2, PTGS2
